Source: Rummagene, which extracts columns of genes from supplementary tables. Genes are given as human symbols even where the study used another organism, and not in the table's order.

Genes (5): PFKFB3, ENTPD1, GLS, IDO1, NT5E
Column: fimmu-16-1610255.nxml-Table_1-Target

Paper: PMC12605492
